Paper: PMC3504614
Source: Rummagene, which extracts columns of genes from supplementary tables. Genes are given as human symbols even where the study used another organism, and not in the table's order.

Column: v1.xml-Table_1-GeneSymbol
Genes (25): ABCG2, ADM, BHLHE40, CD99, CITED2, CP, CXCR4, EGLN3, FN1, GPX3, HK2, ID2, IGFBP2, IGFBP3, LDHA, LOX, MXI1, NT5E, PDGFA, PGK1, PMAIP1, SERPINE1, TFRC, VEGFA, VIM
